Source: Rummagene, which extracts columns of genes from supplementary tables. Genes are given as human symbols even where the study used another organism, and not in the table's order.

Genes (10): C5, C3, C7, C6, C4A, PLAC8, C12orf57, C9, SUPT20H, C2
Column: 12904_2021_Article_774.nxml--Caregivers
Caption: The characteristics of the participants are presented in Tables 1 and **2**  Characteristics of the informal caregivers (n = 15)C1C2C3C4C5C6C7C8C9C10C11C12C13C14C15

Paper: PMC8186148
